Paper: PMC10643175
Gene lists read by software from the paper's tables and supplementary files (Rummagene). Names were converted to human gene symbols, whatever the organism studied; row order is not kept.

Column: fmicb-14-1280420.nxml--Primer
Caption: CoWin Biotech Co., Ltd.. The ISSR primers used in the test are shown in **Table 1**  Sequence and Annealing temperature of nine inter-simple sequence repeat (ISSR) primers346p2p4p11p13p14p15
Genes (4): EXOSC10, EXOSC6, EXOSC1, MRPL28
